Source: Rummagene, which extracts columns of genes from supplementary tables. Genes are given as human symbols even where the study used another organism, and not in the table's order.

Genes (569): MYL11, CAMK2D, MYO9A, EGF, CCL4L2, COL2A1, RRAS2, ECM2, ARHGEF1, GSN, ACTG1, CACNG8, ITGB4, ASAP1, ELN, LAMB2, MYH8, GNGT2, CACNA2D4, ACAN, CCL20, PF4, LAMB3, CAPN3, COL4A5, ADCY3, COL6A2, MAPK4, IMPG1, MYLK, PLCB2, GNAL, CACNG6, HCK, CCL11, STAT1, CDC42, NRAS, MMP2, PPP1R12B, MAP3K4, MYO7A, PIP5K1A, COL16A1, MYO1G, NOX3, FBN1, F2, ATF4, PTK2B, MAPK13, CXCL12, CXCL6, SPP1, CCR9, TNS1, VTN, PRKAR1A, PIP4K2C, EZR, COL5A3, CACNG3, CACNB4, CX3CL1, MAP2K4, ITGAL, PF4V1, PIP4K2A, ADCY5, ACTB, PLAUR, GNG11, ITGA2, CLDN16, MAP2K5, STAT4, PRKAR2B, CAPN5, DOCK1, MYH7B, PAK3, PIK3R2, MYO1C, LAMA4, PRKCB, CCL25, CDH5, MAPK1, CCL15, JUN, ITGA10, GNA11, RAC3, MMP10, CXCL8, BRAF, CACNA1H, GNG12, WASF1, MYL2, SPOCK1, SPON2, CALM2, GNGT1, ECM1, SPON1, COL19A1, MEPE, RAP1A, ITPR2, CCR10, CD47, MYH14, CLDN17, NCF1, BCAR1, CXCL14, PTK2, CXCL16, DNM2, TGFB2, MAPK12, CAPN10, MYH1, CXCR3, STAT5A, MYH4, CACNB2, PAK6, CCR4, MYH9, COL18A1, CXCL2, CCL22, SOS2, COL27A1, SERPINE1, CXCL10, GNAZ, GNB1, GNAT1, RAF1, ITGAM, CLEC18C, COL4A1, PIK3R3, MYO9B, MYH11, CREB3L4, COL4A2, CACNA1G, SOS1, MYO3B, ITGA2B, CASP3, GNG10, CCL26, CCL3L1, CCL23, HRAS, COL22A1, CGA, LAMA1, BTK, MMP26, CTNNA3, PFN1, ITGA4, ARAF, ITGAD, CLDN4, PTEN, NFKB1, DNM1, RAC1, PPP1CB, COL7A1, RRAS, CACNA1I, CCL18, PIP5K1C, GNA15, PXN, CCR6, CXCR2, FYN, CCL13, CCR1, PLCG1, GNG5, COL5A1, TLN2, CAPN1, GNRH2, MYH15, LAMC1, TGFBR2, GNA14, GNB4, ADCY7, ARHGAP5, COL11A2, ITGA6, PLCB3, CACNA2D1, ICAM1, PIP5K1B, CCL5, VCAN, CCL14, COL4A3, ATF2, MMP7, COL15A1, PRKCH, CCL27, COL4A4, JAK2, FOS, MMP11, ITGAX, CD36, GNG8, CLDN23, CACNG1, MAP3K5, COL9A3, MYH10, ADCY8, MYL3, TXK, CCL1, NCF2, MAP2K1, MMP23B, NCF4, SPOCK3, CREB3, RHOA, PRKACA, PECAM1, MMP27, CCL7, ITGA7, COL11A1, CAPNS1, MYO1D, GNB5, CACNA1B, CXCL1, ITGA9, GNAI3, MSN, MMP21, RASSF5, CAPN9, GNAT2, PIK3R1, CACNB3, CXCL13, CTNNA2, MAP3K2, F11R, MYL7, ITGB5, CLDN10, MYO3A, WAS, MYL5, COL9A2, CACNA1E, PAK1, CALM1, OCLN, CAPN11, CAMK2B, CCL17, MYO1A, CACNB1, GNG7, MYO5A, FN1, CRK, PRG4, GNG4, TEC, KRAS, MYO18B, CTNNA1, IMPG2, CACNA1A, GRB2, CCL28, ITGA8, PRKCD, STAT6, PRKAR1B, CLDN9, MMP3, CACNG5, MAPK10, HAPLN2, MYH2, CREB1, CAPN2, PIK3R5, COL23A1, CLDN6, MAPK11, ITGA11, CXCR4, MAPK8, COL10A1, CXCR1, GNRH1, F2R, MYO10, ITGB2, ACTA1, PRKD1, CSK, COL6A3, ADCY6, MMRN2, CCR2, CALD1, LAMC3, COL24A1, CCL4L1, PPP1R12A, FGR, CLDN5, THY1, ACTA2, CACNA2D3, RDX, ITPR1, VCAM1, CCR8, MAP2K2, CACNA1D, MMP9, MAPK9, FPR3, XCL2, JAM2, COL3A1, HAPLN3, PLAU, FBN2, CYBA, PRKACB, MMP19, AOC3, CACNA2D2, MMP12, CALM3, COL8A1, ESAM, PRG2, MYO6, TGFB1, COL1A2, HMMR, SMC3, PAK5, CCR3, LAMA5, MYH13, HAPLN4, MMP13, PRKCQ, MYO5C, ARHGAP26, ITGA3, COL21A1, PDPK1, LAMB4, CACNA1S, ITGB8, ARHGEF6, DIAPH1, SDC4, GRB7, FSHB, EFEMP1, CTNND1, VCL, CCL3, TGFBR1, ADCY2, MMP1, COL4A6, COL14A1, COL1A1, CACNG2, NCAN, CLDN1, EFEMP2, MYO15A, MYO1B, COL25A1, CCR7, CLDN14, GNG13, CCL16, COL6A1, GNB2, CACNG7, COL17A1, ITK, PIP4K2B, ROCK1, MYO1E, ACTR2, RAC2, XCL1, ADCY4, MAP2K6, CLDN15, PRKCI, VAV3, MMP28, CCL8, MYL1, CACNA1F, VAV2, TGFBR3, PFN2, CREBBP, CCR5, MYL4, FER, GNA12, FPR2, CLDN12, PAK4, FREM1, MAP3K3, VAV1, PLCG2, FBN3, PRKCG, MRAS, ITGAE, SDC2, ACTR3, TNC, ICAM2, SRC, MYC, ACTG2, PRKACG, ITGB6, MYL9, CAV1, MAPK6, LAMA2, ROCK2, MYH6, CXCR6, ITPR3, VEGFA, CCL2, STAT3, CLDN19, ITGAV, KDR, TGFB3, CCL19, CAMK2G, ARHGEF7, PLCB4, SDC1, CXCL9, EPYC, LHB, PRKD3, PRKCE, CAPN7, COL5A2, SRF, CXCL3, CLDN2, PIK3R4, GNG2, CCL24, MYL6, COL9A1, MAPK3, GNAS, ELK1, SDC3, CCL4, LAMC2, CXCL5, GNRHR, CLDN7, MAP2K3, MAPK14, MMP8, LAMB1, PLPP3, GNAI1, GNA13, CD99, COL8A2, MAPK7, RHOH, PRKCA, GNG3, CLDN3, BMX, EGFR, PLCB1, HAPLN1, ITGA1, ITGA5, CAPN6, NOX1, PRKCZ, CLDN20, CCL21, CAMK2A, JAM3, CACNA1C, ADCY1, GNB3, ADCY9, CLDN8, SPOCK2, RAPGEF4, JAK3, CFL2, PLG, FREM2, COL20A1, COL13A1, CFL1, ITGB1, CACNG4, THBS1, STAT2, CTNNB1, JAK1, ITGB7, GNAI2, ITGB3, PRKAR2A, MYO1F, MAP2K7, FRAS1, CLDN18, GNAO1, HSPG2, AKT1, RAP1B, LAMA3, MYH3, CYBB, LEFTY2, COL12A1, CLDN11, CXCL11, STAT5B, MMP20, PAK2, TLN1, MYH7
Column: medi-102-e36412-s002.xlsx-0_deg_1-Tag

Genes (568): COL6A2, CXCL14, FPR2, ROCK2, SRF, COL15A1, ATF4, VAV2, CCL18, ITGB1, CCL17, CACNA1B, CACNB1, ITGA2, MAP3K3, KRAS, COL17A1, VCAM1, GNB2, NCF1, RAC3, AOC3, CTNNA3, PTEN, PF4, VTN, PECAM1, GNAI3, MAPK9, ACTB, PAK2, ITPR2, COL9A1, ASAP1, CXCR6, TLN2, MYL9, FSHB, CACNG4, CAV1, CREB3L4, HCK, COL1A1, CTNNA1, CLDN18, STAT4, COL25A1, MYO9B, ADCY8, ADCY7, PRKAR1B, ARHGEF1, PTK2B, CLDN15, CXCR2, COL19A1, MMP26, ITGA5, PRKD3, MYL11, COL9A3, CLDN10, CACNB4, EFEMP2, DIAPH1, CFL2, CXCL11, THBS1, SPOCK1, MAP2K6, MYL5, ITGA3, SDC2, CAPN7, LAMA5, PIP5K1A, COL16A1, ECM1, GNGT2, PRKCI, HAPLN4, MYO6, KDR, CCR5, CXCL16, PIK3R3, GNRHR, MYO9A, HMMR, FER, ATF2, ITGB4, PLAU, NCAN, ACTR2, STAT1, PLCG2, VCAN, CACNG5, ITGA8, COL8A2, CSK, COL9A2, MYH1, CALD1, PIP4K2C, MAP3K2, COL4A5, CCL28, SPON1, DOCK1, MRAS, GNA11, MYL3, CCL27, CAPNS1, CCR7, ITGA2B, EPYC, IMPG1, ITGB7, MAP2K1, JAK2, ARHGAP5, BCAR1, CXCL2, MAP3K4, ITGA11, ITGAX, SDC1, CD36, STAT3, CACNA1S, CCL4, CACNG8, ITPR3, ITGA9, PRKACA, CLDN12, PLAUR, PRKAR2B, TNS1, CAPN2, CCR6, GNB1, COL4A4, ADCY1, VEGFA, CACNA1A, PLCB2, GNG7, MMP9, ITGA4, GNG12, RAPGEF4, ACTA2, MAPK11, COL13A1, ACTA1, GNG4, GNAT1, CACNA1D, TGFB1, CACNA1E, RDX, COL7A1, CLDN3, GNB3, LAMA4, PRKACB, CLDN23, ARHGEF7, CAPN5, CLDN11, PRKCB, CXCL6, CCR1, CACNA2D4, CCL7, ITPR1, CCR8, ITGAD, GNG5, CACNB2, HAPLN1, CLDN5, PPP1CB, BTK, CXCR4, PAK1, MAPK14, CLDN19, COL5A1, COL6A3, CRK, CD99, MYO7A, TLN1, ITGB8, CCL21, CXCL10, TXK, CACNG2, CACNG3, GSN, MYO5A, MYL4, LAMC1, MAP2K3, CDH5, PLCG1, CREB1, CLDN1, GNAS, ITGAL, BMX, PLCB1, FREM1, ITGB3, VCL, CACNA2D1, ADCY2, STAT5B, HAPLN3, MMP12, ITK, PRG2, COL23A1, MYL1, SPP1, CACNA1G, JAK1, TGFBR1, LAMB4, ADCY6, COL5A3, THY1, CACNB3, MMP23B, MAPK4, NRAS, ITGAV, MYC, ITGAE, CAMK2A, DNM2, MYH3, COL4A1, MYH2, MAP2K4, SPOCK3, EFEMP1, PIK3R1, JAM3, COL8A1, CACNG6, MAPK12, GNRH2, CCL25, CCL13, DNM1, CAPN11, ITGA10, GNGT1, SOS2, LHB, MMP1, CCL3L1, PRKACG, PRKCQ, ELN, MYO5C, RAC2, STAT2, MYH7, STAT5A, PIP4K2B, PRKD1, PAK5, MYH15, MYO10, COL12A1, GNG10, BRAF, CAMK2D, ARHGAP26, MYO1F, PIK3R4, AKT1, FRAS1, NOX1, MSN, MAP3K5, PTK2, PPP1R12A, CAPN1, COL22A1, GNRH1, NCF2, LAMB3, CCL14, MMP7, GNG13, CCL22, CLDN17, MAPK10, COL2A1, CCL5, ITGA7, MYL7, FOS, EGF, CCL26, MYO15A, CGA, PAK4, MYO18B, MYL2, ITGB5, SDC3, CREB3, CXCL13, CD47, TGFB3, EGFR, COL6A1, CXCR3, SERPINE1, CXCL5, ROCK1, PFN1, GNAZ, MYO1A, COL24A1, CXCR1, CAPN6, ADCY9, CCL23, JAK3, CACNA1I, MYO3B, SRC, SPON2, CACNA2D3, GNA14, PRKAR2A, MAP2K2, CCL16, TGFBR3, PRKCA, MYO1D, COL14A1, COL11A2, MYH7B, CLDN14, F2, GNAI2, SDC4, PRG4, XCL2, MYH10, CREBBP, MAPK13, CTNNA2, MYO1G, ITGB6, GNG11, WASF1, CCR9, CLDN8, SMC3, PAK3, PIK3R5, EZR, CCL24, CACNG7, ACTR3, MMRN2, COL3A1, CYBB, ITGA1, MMP10, CCL19, XCL1, HRAS, RASSF5, CCL15, CTNNB1, PDPK1, LAMC2, CAPN3, VAV1, CXCL3, MAP2K5, FYN, NFKB1, MYH11, CTNND1, CYBA, CAPN9, GRB7, ESAM, F2R, CXCL9, CCR10, MMP13, CAPN10, WAS, FGR, ACTG2, PIP5K1C, CDC42, TGFB2, IMPG2, LAMC3, MEPE, RHOH, GNG2, LAMA2, MMP8, GNG8, MYH9, MMP21, SOS1, MAPK8, NOX3, PIP5K1B, OCLN, FN1, CCL8, NCF4, PLG, FBN3, CLEC18C, PRKCD, MYO1E, JAM2, HAPLN2, MAPK1, CCL11, CASP3, RHOA, PIK3R2, MAPK6, CCL2, CALM3, MYH6, FREM2, CXCL12, MMP19, LAMA3, GNB4, PAK6, GNAO1, MYH14, COL21A1, CLDN6, CALM1, CCL4L2, CCR4, ICAM1, TNC, LAMB1, CLDN20, TGFBR2, MYO1C, FBN2, RAF1, CLDN7, COL5A2, MMP11, GNB5, ITGA6, CCR3, RAC1, CFL1, MYO1B, LEFTY2, VAV3, COL4A6, JUN, RRAS, CCL1, CCR2, F11R, ARHGEF6, MMP2, CCL20, COL1A2, TEC, RAP1B, CXCL1, CAMK2B, SPOCK2, CLDN9, PLCB4, COL4A3, ACTG1, FBN1, MAP2K7, COL10A1, CLDN4, GNG3, PRKCG, PIP4K2A, COL11A1, FPR3, GNA12, GNA15, CXCL8, ADCY4, CACNA2D2, LAMB2, HSPG2, CACNA1C, MYH4, CAMK2G, MMP27, ECM2, MAPK7, CCL3, ICAM2, COL20A1, COL18A1, CACNA1F, PRKCE, CACNG1, GNAL, STAT6, MMP20, MAPK3, CALM2, PF4V1, ITGAM, RAP1A, CX3CL1, MYLK, CLDN2, GNA13, GNAT2, MYO3A, MYH8, MMP3, PLCB3, ARAF, LAMA1, ELK1, PFN2, MYH13, RRAS2, ITGB2, PPP1R12B, GNAI1, GRB2, MYL6, ADCY3, PRKCH, CCL4L1, CACNA1H, PLPP3, PRKAR1A, PXN, ADCY5, COL27A1, COL4A2, CLDN16, PRKCZ, MMP28
Column: medi-102-e36412-s001.xlsx-Sheet1-ACAN

Paper: PMC10727611
